Paper: PMC6291510
Source: Rummagene, which extracts columns of genes from supplementary tables. Genes are given as human symbols even where the study used another organism, and not in the table's order.

Column: fimmu-09-02879.nxml--Gene
Caption: In this study we used primary macrophages from mice that only express the STAT**1**  Summary of ChIP results at 1 and 6 h after IFNγ treatmentTime of IFNγ treatmentChIPSTAT1STAT2IRF1H3acH4acH3K4me3Pol IIS5pPol IIS2pPol IIERCC3CDK9MED18MED4MED24MED26MED1
Genes (10): CDK9, ERCC3, IRF1, MED1, MED18, MED24, MED26, MED4, STAT1, STAT2
